Gene lists read by software from the paper's tables and supplementary files (Rummagene). Names were converted to human gene symbols, whatever the organism studied; row order is not kept.

Genes (9): CSN1S1, ELF5, GREB1, IGFBP1, LRRN3, NEK10, PGR, PPM1K, TFF1
Column: v1.xml-Table_2-Unnamed_0

Genes (9): AKR1C4, AR, ESR1, HSD11B1, HSD17B2, HSD17B7, MKI67, PRLR, STS
Column: v1.xml-Table_3-Unnamed_0

Genes (16): ALDH1A1, BMPR1A, BRCA1, CD24, CD44, ELF5, FOXA1, IGF1, ITGB1, ITGB3, KLF4, LIG4, NOTCH2, POSTN, RIF1, TGFB2
Column: v1.xml-Table_4-Unnamed_0

Genes (8): COL12A1, COL5A2, FOXC1, LAMC1, PDGFRA, POSTN, TGFB1, TGFB2
Column: v1.xml-Table_5-Unnamed_0

Genes (5): CENPA, ECI2, GSTM3, SERF1A, TGFB3
Column: v1.xml-Table_6-Unnamed_0

Paper: PMC3822905
